Source: Rummagene, which extracts columns of genes from supplementary tables. Genes are given as human symbols even where the study used another organism, and not in the table's order.

Genes (12): ASXL1, DNMT3A, EZH2, HR, IDH2, RUNX1, SF3B1, SRSF2, TET2, TP53, U2AF1, ZRSR2
Column: 12885_2019_Article_5822.nxml--Variables

Paper: PMC6591843
